Paper: PMC10020702
Gene lists read by software from the paper's tables and supplementary files (Rummagene). Names were converted to human gene symbols, whatever the organism studied; row order is not kept.

Column: DataSheet_1.docx-0-Gene
Caption: The involved 52 PRGs were obtained from previous studies (13) ( **Table S1**)  Click here for additional data file
Genes (52): IL1A, NLRP2, TIRAP, SCAF11, CYCS, NLRP3, GPX4, CHMP3, IL18, GSDMC, CHMP2A, CASP6, PLCG1, BAX, IL1B, CASP9, CASP5, IRF2, CHMP4B, IRF1, AIM2, NLRP1, TP53, GSDME, GSDMB, NOD2, PRKACA, BAK1, CHMP6, CHMP2B, CHMP4A, GSDMD, GSDMA, PJVK, NLRP6, CASP4, TNF, TP63, GZMA, CASP1, NOD1, NLRP7, NLRC4, GZMB, CASP8, ELANE, CHMP7, IL6, PYCARD, CHMP4C, CASP3, HMGB1

Column: DataSheet_1.docx-2-Gene
Caption: The involved 52 PRGs were obtained from previous studies (13) ( **Table S1**)  Click here for additional data file
Genes (220): TP53INP2, EIF4EBP1, RUBCN, EIF2AK3, MAPK1, PRKCD, ATIC, EEF2K, GRID2, MAP1LC3C, PINK1, PEX3, PTK6, TSC1, ITGB4, CALCOCO2, GABARAPL2, HIF1A, USP10, FOXO3, ATG4D, PTEN, TMEM74, PARP1, ULK1, TM9SF1, GABARAP, BAG3, ATG14, STK11, ITGA3, CLN3, FOXO1, CCR2, GAA, MAPK9, VMP1, PIK3R4, APOL1, IKBKE, CAMKK2, PRKAB1, VAMP7, ATG12, CDKN1B, RAB1A, BID, VAMP3, IFNG, TP73, GABARAPL1, MAPK8, CTSD, SPHK1, BNIP3L, RAF1, MAP2K7, HSP90AB1, TP63, DIRAS3, SIRT2, MAPK3, BIRC6, CAPN2, IRGM, ATG3, RB1CC1, PIK3C3, BECN1, ARNT, CXCR4, GOPC, MYC, TNFSF10, RAC1, TBK1, SPNS1, ATG101, LAMP1, ATF6, HSPB8, NAMPT, CHMP4B, PRKCQ, LAMP2, ULK2, ITGA6, EIF2S1, PRKAR1A, DDIT3, CAPN1, ATG2A, TP53, GRID1, SIRT1, CASP4, PPP1R15A, SAR1A, NFKB1, SH3GLB1, CTSB, PEA15, ATG9A, HDAC1, EIF2AK2, WDFY3, ERBB2, BAX, MTMR14, CD46, DRAM1, RAB33B, CDKN1A, ATG4B, EGFR, CFLAR, ERO1A, BCL2L1, BCL2, RB1, FAS, WIPI2, CASP3, MAP1LC3B, RPTOR, EEF2, GNAI3, RGS19, ATG13, KIF5B, RELA, RAB7A, ULK3, SESN2, PEX14, AMBRA1, DLC1, ATG4C, RPS6KB1, FOS, ATG7, NFE2L2, DAPK2, ATF4, WDR45B, FKBP1A, EDEM1, VEGFA, ATG2B, MAPK8IP1, FADD, P4HB, WIPI1, NKX2-3, BAG1, RAB24, BAK1, MBTPS2, DAPK1, CASP1, GAPDH, ATG16L1, TUSC1, NRG2, CAPN10, UVRAG, DNAJB9, KLHL24, NBR1, SUPT20H, ERN1, IL24, HSPA5, ATG9B, RACK1, ATG16L2, HDAC6, ATG4A, CASP8, PELP1, MAP1LC3A, DNAJB1, ITPR1, ATG5, MLST8, BNIP3, ST13, CANX, RHEB, NCKAP1, EIF4G1, CHMP2B, HSPA8, SQSTM1, RAB5A, NRG3, SERPINA1, MTOR, ITGB1, ARSB, ARSA, WDR45, BIRC5, CDKN2A, PRKN, CAPNS1, CTSL, ATG10, IKBKB, TSC2, CX3CL1, NRG1, NPC1, CCL2, BNIP1, NLRC4, NAF1, HGS, FKBP1B, RAB11A
